Source: Rummagene, which extracts columns of genes from supplementary tables. Genes are given as human symbols even where the study used another organism, and not in the table's order.

Genes (5): BCKDHB, DUOX2, G6PD, GJB2, MT-ND4
Column: tacg-15-39.nxml--Gene
Caption: Autosomal Recessive Deafness 1A (DFNB1A), Leber Hereditary Optic Neuropathy (LHON), thyroid dyshormonogenesis 6 (TDH6) (**Table 2**)  Genetic Test Results of 6 Positive CasesG6PDDFNB1ALHONMSUD1BTDH6

Paper: PMC9124469
